Paper: PMC7488769
Gene lists read by software from the paper's tables and supplementary files (Rummagene). Names were converted to human gene symbols, whatever the organism studied; row order is not kept.

Column: 13148_2020_Article_930.nxml--Gene
Caption: is located beyond the 4 kb region flanking CpG islands [35]. In our experiment, **1**  Annotation of differentially methylated probes in the blue groupATG4APSMD10FAM47CSENP7PREPLCAMKMTCYP1B1ZBTB44C1QL2UTP14AITM2AKDM2AINTS5FOXO4MID1IP1XPO1ZNF444ZNF41PTCHD1
Genes (19): ATG4A, C1QL2, CAMKMT, CYP1B1, FAM47C, FOXO4, INTS5, ITM2A, KDM2A, MID1IP1, PREPL, PSMD10, PTCHD1, SENP7, UTP14A, XPO1, ZBTB44, ZNF41, ZNF444
